Paper: PMC4480358 (part 1 of 5)
Source: Rummagene, which extracts columns of genes from supplementary tables. Genes are given as human symbols even where the study used another organism, and not in the table's order.

Column: pone.0127702.s002.xls-Welsh-Unnamed_1
Caption: dataset resulted in molecular signatures with a large number of genes (provided in the **S2 Table**)  Individual (α,β)-k-Feature Set problem Results.The list of genes resulted by applying (α,β)-k-Feature Set methodology on individual datasets. Single XLS contains six worksheets, one for each dataset result. The worksheets are names according to the dataset name.(XLS)  Click here for additional data file
Genes (1538): ABAT ABCA2 ABCC4 ABCC9 ABCF3 ABHD3 ABL1 ABLIM3 ACADL ACADSB ACKR3 ACOX1 ACP2 ACSL3 ACSL4 ACSM3 ACTA1 ACTA2 ACTB ACTG1 ACTG2 ACTL6A ACTN1 ACTN4 ACY1 ADAM22 ADAMTSL3 ADD1 ADGRF5 ADGRG6 ADH1A ADH1B ADH5 ADRB2 AEBP1 AFAP1 AGAP1 AGT AHCY AHCYL1 AHDC1 AHNAK AHNAK2 AHR AHSA1 AIFM1 AK2 AKAP1 AKAP11 AKAP12 AKAP13 AKR1A1 AKR1B1 ALAD ALDH1A1 ALDH1A3 ALDH1B1 ALDH2 ALDH3B1 ALDH5A1 ALDH6A1 ALDOA ALG8 ALPG AMACR AMELX AMPH AMT ANAPC13 ANAPC5 ANGPT1 ANK2 ANK3 ANKMY2 ANKRD12 ANKRD40 ANKS1A ANP32B ANXA11 ANXA2 ANXA3 ANXA5 AOC3 AOX1 AP1B1 AP1G2 AP1S1 AP2S1 AP3D1 AP4S1 APBB1 APLP2 APOBEC3C APOBEC3G APOC1 APOC3 APOE APOF APRT AQP3 AR ARB2A ARCN1 ARF4 ARFGAP3 ARFGEF1 ARFIP2 ARHGAP1 ARHGAP8 ARHGEF2 ARHGEF9 ARL2BP ARL4A ASB1 ASCL2 ASIC3 ASNS ASXL3 ATF7 ATG5 ATP11B ATP13A3 ATP1A2 ATP1B1 ATP2A2 ATP2B4 ATP2C1 ATP5F1D ATP5MC1 ATP5MC2 ATP5MF ATP6AP1 ATP6V0B ATP6V0C ATP6V0E2 ATP6V1C1 ATP6V1E1 ATP7B ATP8A1 ATR ATRN ATXN1 ATXN10 ATXN2 ATXN7L1 AUH AXL BACH1 BAG2 BAG6 BAIAP2 BATF BAZ1A BBS4 BBS9 BCAM BCAP31 BCAT2 BCL2 BCL6 BCS1L BDH1 BDKRB2 BICD1 BIN1 BLK BLTP1 BLTP2 BMP4 BMPR1B BNIP2 BOP1 BPGM BSCL2 BSG BTBD2 BTG3 BTN2A1 C1QBP C7 CA12 CACNA1C CACNB2 CADM1 CALCOCO1 CALD1 CALM1 CALM2 CALR CAMK2B CAMK2G CAMK4 CAMKK2 CAMSAP2 CAND2 CANX CAP2 CAPG CAPZA1 CAPZA2 CAPZB CASQ2 CAV1 CAV2 CBX7 CCDC85B CCDC93 CCL21 CCN1 CCND2 CCNF CCSER2 CCT2 CCT3 CCT5 CCT8 CD14 CD200 CD2AP CDC25B CDC34 CDC42BPA CDC42EP3 CDC50B CDH19 CDK16 CDK4 CDK5R2 CDK8 CDKN1C CDV3 CEP164 CETN2 CFH CFHR2 CHD6 CHD8 CHN1 CHPF CHRDL1 CHRM3 CHRNA7 CHST15 CHST3 CIB2 CIC CILK1 CKAP4 CLASP1 CLC CLDN3 CLDN8 CLIC4 CLIP3 CLN3 CLPP CLTA CLTB CLU CNN1 CNPY2 CNTN5 CNTNAP2 COASY COBLL1 COCH COG5 COL16A1 COL17A1 COL1A2 COL4A1 COL4A2 COL4A5 COL4A6 COL6A1 COL6A2 COLGALT2 COPB1 COPB2 COPE COPS2 CORO2B COX17 COX5B COX6B1 COX7A2 COX8A CPD CPS1 CPT1B CRABP2 CRIM1 CRTAP CRYAB CRYGA CRYZ CSH2 CSK CSPG4 CSTA CSTF1 CTF1 CTSK CUL1 CUX1 CX3CL1 CXADR CXCL12 CYB561D2 CYB5A CYB5R3 CYFIP1 CYLD CYP2A7 CYP3A4 CYP3A5 CYP4F2 CYP4F3 DAAM2 DAD1 DAP DAP3 DAPK1 DAPK3 DBP DCAF11 DCHS1 DDAH2 DDB2 DDHD2 DDOST DDR2 DDT DDX3Y DDX49 DEAF1 DECR1 DEFA3 DEGS1 DEK DENND2B DENND5A DES DESI2 DFFB DGKD DGKZ DHCR24 DHPS DIP2C DIRAS3 DIXDC1 DLX2 DMD DMPK DNA2 DNAJB5 DNAJB6 DNAJC3 DNAJC8 DNASE1L1 DNMBP DNPH1 DOCK1 DOCK4 DOK4 DOP1B DPF2 DPM2 DPT DPYSL2 DPYSL3 DRG2 DSC2 DST DSTN DTNA DUSP3 DUSP4 DVL3 DYNC1I1 DYRK1A DZIP1 E2F6 ECI1 ECM1 ECM2 ECPAS EDC4 EDNRA EDNRB EDRF1 EEF1E1 EEF2 EFEMP1 EFEMP2 EFHD1 EFNA3 EFNA5 EFNB1 EHBP1 EIF1AY EIF2B4 EIF2S1 EIF3B EIF3CL EIF3I EIF3M EIF4A1 EIF4A3 EIF4E2 EIF4EBP2 EIF5 ELF3 ELK4 ELMO1 ELOB ELOVL2 EMP3 ENO2 ENSA ENTPD1 ENTPD5 ENTPD6 ENTREP2 EPB41L2 EPB41L3 EPCAM EPM2A EPS8 ERBB3 ERC1 ERCC1 ERCC6 ERF ERGIC3 ERP29 ESD ESYT1 ETF1 ETV1 ETV6 EVI5 EXOSC2 EXOSC7 EXT1 EXTL3 EYA1 EZH1 F2R F2RL1 FADS1 FAIM2 FAM107A FAM120A FAM171A1 FAM89B FASN FBLN1 FBLN2 FBLN5 FBN1 FBP1 FCER2 FCGRT FCHSD2 FERMT2 FEZ1 FEZ2 FGF13 FGF2 FGF7 FGF9 FGFR1 FGFR2 FGL2 FHL1 FHL2 FIBP FICD FILIP1L FKBP1A FKBP2 FKBP4 FKBP5 FLNA FLNC FLRT2 FMR1 FNBP1 FNBP1L FOXD1 FOXF1 FOXG1 FOXN3 FPR1 FRY FST FSTL3 FTO FUCA1 FXYD1 FYN FZD7 G0S2 G3BP1 G3BP2 GAA GAB2 GABARAPL1 GABRE GADD45A GAK GALC GALK2 GALNT1 GALNT3 GANAB GAS1 GAS6 GATA3 GATM GBP2 GCNT1 GEMIN4 GFPT1 GFRA2 GFUS GGCT GGT1 GJA1 GJB1 GJC1 GLB1 GLB1L2 GLOD4 GLP1R GLRB GLS GLT8D1 GMDS GNA11 GNB2 GNB5 GNE GNG11 GNG5 GNRHR GPAA1 GPD2 GPR17 GPR3 GPR37 GPR37L1 GPRASP1 GPRC5A GPRC5B GPX2 GPX3 GRAP GREB1 GRHPR GRIK2 GRIK5 GRK5 GRM1 GRSF1 GSDME GSK3B GSN GSTM2 GSTM3 GSTM5 GSTP1 GSTZ1 GTF2A2 GTF3A GTF3C1 GUCA1B GUCY1A1 GUCY2F GUSB GYG2 GYPE H2AC15 H2AC16 H2AC18 H2AC8 H2AZ1 H2BC11 H2BC12 H2BC14 H2BC21 H2BC5 H3C4 H4C12 H4C9 HAAO HAT1 HAUS3 HDAC1 HDAC9 HDLBP HEBP2 HEPH HINT1 HIPK2 HLA-B HLF HMCES HMG20B HMGB2 HMGN4 HMGXB4 HNRNPA1 HNRNPA2B1 HNRNPC HNRNPDL HNRNPH3 HOMER2 HOXA11 HOXA9 HOXB13 HOXB2 HOXC6 HPN HSBP1 HSD17B10 HSD17B4 HSP90AB1 HSP90B1 HSPA4L HSPA5 HSPA8 HSPA9 HSPB1 HSPB2 HSPG2 HTATSF1 HTR2C HTRA1 HYOU1 IBSP ICAM3 ID1 ID2 ID3 ID4 IDS IFFO1 IFI16 IFNA6 IFNGR2 IFRD2 IFT20 IFT27 IGF2 IGFBP3 IGFBP5 IGFBP6 IGFBP7 IGLL1 IK IL10RB IL15RA IL1B IL27RA IL33 IL33R IL3RA IL6ST IL9 ILK IMPDH1 IMPDH2 IQGAP1 IQGAP2 IRF5 IRS1 ISCU ISLR ITGA1 ITGA4 ITGA5 ITGA8 ITGAD ITGB1 ITPR1 ITPRID2 ITSN1 JAK1 JAK3 JAM3 JCAD JMJD6 JTB KANK1 KAT2A KATNB1 KATNIP KBTBD2 KCNA6 KCNAB1 KCNB1 KCNH2 KCNJ8 KCTD17 KDELR2 KDM5C KHSRP KIF1C KIF25 KIF2A KLC1 KLHL21 KLK2 KLK3 KRT12 KRT15 KRT18 KRT5 KRT8 KYAT1 LAD1 LAGE3 LAMA2 LAMA3 LAMB1 LAMB2 LAMC1 LAMP2 LAMP3 LAMTOR5 LAPTM4A LAPTM4B LARGE1 LARP4B LARS2 LBR LCK LCP1 LDB3 LDHB LGALS1 LGALS3 LGMN LHFPL2 LIMK2 LMO1 LMO3 LMO4 LMOD1 LMTK1 LPCAT3 LPIN1 LRIG1 LRRC37A3 LRRN3 LSM3 LSR LSS LTBP1 LTBP2 LTBP4 LYN LYSET MACF1 MAEA MAGI2 MAL MAML1 MAMLD1 MAN2B1 MANF MAOB MAP1B MAP2K2 MAP4 MAPKAPK3 MAPKBP1 MAPRE2 MARCKSL1 MATN2 MATN3 MAX MBNL1 MBNL2 MBOAT2 MCC MCCC2 MCM6 MDC1 ME1 MED13 MED13L MED21 MEF2A MEIS1 MEIS2 MELK MERTK MFGE8 MFN2 MIA3 MID2 MIF MINPP1 MIOS MITF MKLN1 MLEC MLF2 MLX MMD MMUT MN1 MOCS1 MOGS MORC3 MPC2 MPDZ MPI MPP1 MPP2 MPRIP MR1 MRPL12 MRPL19 MRPL3 MRPL33 MRPL40 MRPS12 MSN MTHFS MTNR1B MTOR MTR MTSS2 MTX1 MUC5B MXD4 MXI1 MXRA7 MYBPC1 MYBPH MYD88 MYF6 MYH11 MYH3 MYL9 MYLK MYO10 MYO1B MYO1D MYOC MYOD1 MYOF MYOM1 N4BP2L1 NAAA NAP1L3 NBL1 NCAM1 NCLN NCSTN NDN NDP NDUFA2 NDUFA6 NDUFAF3 NDUFB1 NDUFC1 NDUFS4 NDUFS6 NEBL NECTIN2 NEDD4 NEK7 NEK9 NEO1 NET1 NFASC NFIA NFKB1 NFKB2 NFYB NFYC NGDN NGFR NHERF2 NHP2 NID1 NID2 NKX2-8 NME1 NME2 NME3 NME4 NME5 NMT1 NOLC1 NOMO1 NOVA1 NPRL2 NPTN NR1D1 NR2F1 NR2F2 NR3C1 NR3C2 NR5A2 NRDC NREP NRG1 NRIP1 NSF NSMAF NT5C2 NT5E NTRK2 NUCB2 NUP155 NUP210 NUP58 NUPR1 OAT OCEL1 OGT OLFML1 OLFML2A OPA1 OPTN OR2H1 OS9 OSR2 OTUD4 OVGP1 OXA1L P2RX1 P2RX4 P4HB PABPC1 PAFAH1B1 PAFAH1B3 PAICS PAIP2B PAK3 PAK4 PALLD PAM PAPSS1 PARK7 PARP2 PAX3 PAXIP1 PBX1 PCCB PCDH9 PCGF1 PCLAF PCNX2 PCP4 PCSK6 PDCD6 PDE4D PDE5A PDE8A PDGFRA PDIA4 PDIA5 PDIA6 PDK2 PDK3 PDLIM1 PDLIM3 PDLIM4 PDLIM5 PDLIM7 PDPN PDXDC1 PDZRN3 PEA15 PEG3 PENK PER2 PEX1 PEX10 PEX7 PFKM PFKP PGAP1 PGAP2 PGAP4 PGD PGM1 PGM3 PGM5 PGRMC1 PHF1 PHF21A PHF8 PHIP PHKB PHKG1 PICALM PIGF PIK3R2 PIKFYVE PIN1 PINLYP PIP5K1C PISD PITX3 PKD1 PKD2 PKIG PKN1 PKP3 PLA2G4A PLAG1 PLCE1 PLCH2 PLCL1 PLEKHB2 PLEKHO2 PLP1 PLP2 PLPP1 PLS3 PLSCR1 PMP22 PNLIPRP1 POLD2 POLD4 POLR2F POLR2H POLR2I POLR2L PPFIA3 PPIB PPIC PPIL2 PPM1A PPM1H PPP1CA PPP1R11 PPP1R12A PPP1R12B PPP1R1A PPP1R3C PPP2R1B PPP2R5C PPP3CB PPP3CC PPP4C PPP6C PPY PQBP1 PRAF2 PRDX2 PRDX4 PRELP PRKACG PRKAR2B PRKCA PRKCB PRKCD PRKCG PRKCSH PRKD3 PRKG1 PRMT2 PRNP PROCR PRODH PRRC1 PRRG2 PRRX1 PRUNE2 PSEN1 PSG11 PSIP1 PSMA4 PSMA6 PSMB5 PSMB7 PSMD3 PSME2 PTAFR PTBP1 PTGER1 PTHLH PTOV1 PTP4A2 PTPA PTPN11 PTPN13 PTPN22 PTPRD PTPRN2 PXDC1 PYCR1 PYGM QKI QSOX1 RAB11A RAB11FIP2 RAB1A RAB31 RAB33A RAB3B RAB4A RAB4B RABGAP1L RABIF RACK1 RAD23B RAD52 RALGAPA1 RANGAP1 RAP1A RAP1B RAP1GAP RAPGEF1 RAPGEF4 RAPSN RARB RARRES1 RARRES2 RASGRF1 RASGRP2 RBCK1 RBM38 RBM4 RBMS1 RBMS3 RBP1 RBPJ RBPMS RCAN1 RCAN2 RCBTB2 RCC1 RCN1 RDH11 REEP1 REM1 REPS2 REV3L RFK RGL1 RGL2 RGN RGS12 RHO RHOBTB1 RHOQ RIMS3 RIN1 RIPOR2 RND3 RNF103 RNF44 ROCK2 ROR2 RP2 RPIA RPL23 RPL28 RPL29 RPL31 RPL36A RPL37 RPL3L RPLP2 RPN1 RPN2 RPP40 RPS14 RPS17 RPS18 RPS19 RPS4Y1 RPS5 RPS6 RRAD RRAS RRAS2 RRBP1 RSL1D1 RTL8C RTN1 RUNX2 RUVBL1 RUVBL2 RXRG RYK S100A13 S100A4 SACS SAMD14 SAMD4A SAP30 SAR1A SARDH SASH1 SAT1 SAXO6 SBSPON SCARB1 SCFD1 SCHIP1 SCP2 SCRG1 SCRN1 SDC2 SDC4 SDF2 SEC13 SEC16A SEC23A SEC23B SEC61B SEC61G SEC63 SEMA3B SEMA3D SEPHS2 SERPINB5 SERPINB6 SERPING1 SERTAD2 SF3A3 SFTPD SGCE SGMS1 SGPL1 SH3BGR SH3BGRL SH3GLB1 SHC2 SHOC2 SIK1 SIM2 SIN3B SIVA1 SLBP SLC12A2 SLC12A4 SLC14A1 SLC16A1 SLC16A4 SLC16A5 SLC19A1 SLC20A2 SLC25A13 SLC25A4 SLC25A6 SLC27A2 SLC29A1 SLC2A4 SLC2A5 SLC30A9 SLC33A1 SLC35E2B SLC38A10 SLC39A6 SLC39A7 SLC6A13 SLC7A1 SLC9A6 SLK SMAD3 SMAD6 SMAD7 SMARCA4 SMARCC1 SMC5 SMCHD1 SMCP SMPD1 SMPD4 SMTN SNAI2 SNAP25 SNAP91 SND1 SNRPB SNRPC SNRPD3 SNRPG SNX1 SNX7 SOCS5 SORBS1 SOX4 SOX5 SPARC SPARCL1 SPART SPAST SPECC1L SPG11 SPINT2 SPOCK1 SPON1 SPTAN1 SPTB SRF SRP19 SRP54 SRP72 SRPK3 SRPX SRSF4 SRSF9 SS18 SSBP2 SSPN SSR1 SSR2 SSR4 ST14 ST6GALNAC2 ST7 STAC STAM2 STARD8 STAT5B STEAP1 STIP1 STK39 STT3A STX12 STX5 STX7 STXBP2 SUGP2 SULF1 SUMO1 SUPT6H SV2A SVIL SYN1 SYNE1 SYNGR2 SYNJ2 SYNM SYNPO SYT11 TACC1 TACSTD2 TAGLN TALDO1 TAOK3 TARBP2 TASOR TBC1D2B TBC1D4 TBL1X TBL2 TBXA2R TCEAL1 TCEAL4 TCF21 TDRD7 TEAD3 TEC TENM1 TERF2 TERT TES TFAP4 TGFB1I1 TGFB2 TGFB3 TGFBR2 TGM4 THOC2 TIMP3 TK2 TLE2 TLE4 TLK1 TLN1 TM7SF2 TMBIM6 TMED10 TMED2 TMED3 TMED5 TMED9 TMEM158 TMEM183A TMEM47 TMEM59 TMEM87A TMPRSS2 TMSB15A TMT1A TMX4 TNFRSF13B TNFSF12 TNIK TNK2 TNKS TNS2 TNXB TOM1L1 TOMM34 TOP1 TOR1AIP1 TOR1B TP53I11 TP63 TPBG TPD52 TPD52L2 TPM1 TPM2 TPP1 TPST1 TRAF2 TRAF3IP2 TRAF5 TRAM1 TRAPPC6A TREX1 TRIB2 TRIL TRIM16 TRIM22 TRIOBP TRIP6 TRO TRPC1 TSC22D3 TSPAN1 TSPAN2 TSPYL5 TSR1 TTC39A TTI1 TTK TTLL12 TUBA1A TUBA4A TUBB3 TUBB4A TUBB4B TUBGCP2 TUFM TUSC3 TWF2 TXNDC9 TXNL1 TXNL4A UAP1 UBA1 UBAC1 UBE2I UBE2J1 UBE2L5 UBE2N UBR5 UBTF UBXN4 UBXN8 UCHL3 UCK2 UGDH UGP2 UNC13B UNC93A UPF2 UQCR11 UQCRH UQCRQ USP11 USP12 USP15 USP33 USP9X UST UTP18 VAMP3 VAMP5 VAMP7 VAMP8 VCL VDAC1 VDAC2 VDAC3 VEGFB VEZF1 VPS26A VSTM4 WAS WDR1 WDR37 WDR43 WDR45B WNK1 WNT2 WSB2 WWC1 XPC XPO6 XPOT YARS1 YIF1A YIPF1 YIPF3 YTHDC1 YWHAE YWHAQ ZBTB20 ZDHHC3 ZEB1 ZFP36L1 ZFP36L2 ZMPSTE24 ZMYM2 ZMYND11 ZNF146 ZNF185 ZNF217 ZNF22 ZNF24 ZNF253 ZNF32 ZNF423 ZNF516 ZNF652 ZNF677 ZNHIT1 ZWINT ZZZ3

Column: pone.0127702.s002.xls-Uma-Unnamed_1
Genes (1232): A4GALT AACS AATF ABCA2 ABCA3 ABCC4 ACKR1 ACLY ACO1 ACOT2 ACSL3 ACSM1 ACSM3 ACTA1 ACTB ACTC1 ACTG1 ACTR3 ACVRL1 ADAMTS10 ADAMTS15 ADAMTS9 ADCY4 ADGRL4 ADRB1 ADRB2 AFDN AGPAT3 AGR2 AGRN AGT AIF1L AIFM2 AKR1B1 AKR1C1 ALDH3B2 ALDH7A1 ALKBH5 ALOX15 ALPK3 AMACR AMD1 ANAPC5 ANGPT2 ANKH ANKHD1 ANKRD37 ANKS1B ANKZF1 ANO7 ANXA2 AP1S2 AP2B1 AP4E1 APOC1 APOL1 APOM APRT AQP1 AR ARAF ARFGEF3 ARFRP1 ARHGAP12 ARHGAP24 ARHGAP27 ARHGAP45 ARHGAP5 ARHGAP8 ARHGEF19 ARHGEF2 ARHGEF28 ARHGEF40 ARHGEF5 ARID1A ARID1B ARL4A ARL5B ARL6 ARL6IP1 ARL8B ARMCX3 ARRDC1 ASF1A ASIC3 ATAT1 ATE1 ATF1 ATF3 ATF4 ATOSB ATP11C ATP5PF ATP6AP1 ATP6V0A2 ATP6V0B ATP6V0E1 ATP6V1E1 ATP6V1G1 ATP7B ATP8A1 ATP8B3 ATXN3 AURKA AXL B3GALT6 B3GAT1 B4GALT3 BAG1 BAZ2A BBS4 BCAM BCAR3 BCAS1 BCL3 BCL6 BDH1 BHMT BICD1 BICDL1 BMPR1B BNIP3L BNIPL BOC BOD1L2 BPI BPTF BRAT1 BRD2 BRD3 BRD4 BRWD1 BTBD9 BTG2 BTG3 C1S CACFD1 CACHD1 CACNA1C CACNA1D CACNA2D1 CACNB2 CACUL1 CAD CADM1 CALCOCO2 CALML4 CAMK4 CAMKK2 CASQ1 CAST CAVIN4 CBFA2T2 CBR4 CBX4 CC2D1A CCDC121 CCDC136 CCDC25 CCDC57 CCDC71L CCL3 CCL5 CCN1 CCN2 CCN5 CCND1 CCNF CCNG2 CCNL2 CCT4 CD163 CD163L1 CD2 CD247 CD3D CD44 CD5 CD59 CD69 CD93 CD99 CDC37 CDCA7 CDH19 CDK1 CDK6 CDKN1B CDKN2AIP CDON CEBPA CELSR3 CEP76 CEP95 CFAP57 CFAP70 CFB CFDP1 CFL2 CGN CHAF1A CHCHD3 CHD2 CHDH CHPF CHRDL2 CHURC1 CIDEA CLDN3 CLDN4 CLDN5 CLDN7 CLDN8 CLIP1 CLIP4 CLN3 CLTB CLU CMPK1 CMTM4 CMYA5 CNIH4 CNN3 CNNM3 CNOT7 CNPY2 CNTN3 COCH COL11A2 COL21A1 COL26A1 COL5A2 COL9A2 COPS2 COPS7B COQ10A COQ7 CORO6 COX4I1 CPEB4 CPNE8 CRACR2B CREB3L4 CRISP2 CRTAM CRYBA4 CSDC2 CSF3 CSK CSNK2A1 CSPG4 CSRNP1 CSRP2 CST1 CT47A2 CTAG2 CTDP1 CTNND2 CUL7 CUX2 CXCL13 CXCR4 CXCR6 CYB561A3 CYB5A CYB5R2 CYB5R3 CYP26B1 D2HGDH DAB2IP DAPK1 DAZAP2 DBP DCAF7 DCAKD DCTN2 DDI2 DDIT4 DDR1 DDR2 DDT DDX47 DEAF1 DENND10 DERA DES DGCR2 DGKA DGKD DLG3 DMAC2L DNAJB1 DNAJB6 DNAJC21 DNAJC7 DNAL4 DNER DOK2 DOK6 DOP1B DPH3 DPT DTWD2 DTYMK DUSP1 DUSP23 DVL1 DYNC2LI1 DYNLT2B E2F5 EBF1 ECD EEF1A1 EEF2 EFNA1 EGFL7 EGR1 EGR2 EGR3 EHD2 EIF1 EIF4E3 EIF4ENIF1 EIF5 ELAVL4 ELF3 ELK4 ELP2 EMCN EMP2 EMP3 ENAH ENG ENHO ENOSF1 ENPP2 ENTREP1 EPB41L4B EPS8L2 ERBB3 ERGIC1 ERLIN1 ESRP2 ETF1 ETS2 EVA1C EVL F12 F3 FAAH FADS1 FAM110B FAM117B FAM124A FAM3D FAM47E-STBD1 FAM89A FBP1 FBXO30 FBXO32 FBXO46 FCAR FCER1G FHL3 FIBIN FIS1 FKBP10 FKBP4 FLVCR1 FLVCR2 FMNL3 FMO5 FN1 FNBP1L FNDC3B FNTA FOS FOSB FOXP1 FOXP2 FRMPD4 FSCN1 FTH1 FUNDC2 FYTTD1 G2E3 GALNT3 GARIN1A GAS1 GAS6 GASK1B GATA2 GBP2 GCLC GCNT1 GDAP1 GEMIN8 GFUS GGNBP2 GGT1 GIMAP5 GJA4 GJA5 GJB1 GLB1L2 GLCCI1 GLG1 GLIPR1 GLIS3 GLRX GLT8D1 GM2A GNAS GNG2 GNPNAT1 GOLGA2 GON4L GPBP1 GPM6B GPR107 GPR160 GPR78 GPX3 GRAMD2B GRIN2B GRK2 GRM8 GSDME GSN GSPT1 GSTM3 GSTO1 GTF3C1 GTF3C2 GTF3C4 GTPBP1 GTPBP4 GTSE1 GUCY1A1 GUSB GYG1 GYPC H2AC17 H2BC12 H4C12 HACL2 HAUS6 HDAC1 HDDC2 HECTD4 HELZ2 HEYL HIF3A HIPK1 HIPK2 HLA-DPB1 HLA-E HLTF HNMT HNRNPA3 HNRNPD HNRNPM HNRNPU HOXC4 HOXC6 HOXD8 HPD HPGD HPN HS1BP3 HSPA2 HSPB1 HSPB6 HTATSF1 ICA1 ICAM2 IER2 IFFO2 IFI16 IFI27 IFITM1 IFITM2 IFITM3 IFRD1 IFT27 IGFBP4 IGFBP5 IGHMBP2 IGSF8 IL10RB IL5RA IL6ST IL7R INKA1 INPP1 INPP5J INTS11 IP6K2 IQGAP2 IQSEC2 IREB2 IRF3 IRGQ IRS1 ITFG2 ITGAD ITGB8 ITM2B ITPR2 ITSN2 JARID2 JCHAIN JUN JUNB JUND KANK4 KCMF1 KCTD15 KCTD16 KDELR1 KDELR2 KDM4A KDM5B KDM6B KIAA0319L KIAA0513 KIF13B KIF21A KIF22 KIF5B KITLG KLF6 KLHL18 KLHL23 KLHL42 KLK2 KMT2C KPNA3 KPNA4 KRT85 KTN1 KXD1 LAMP2 LAPTM4A LAPTM4B LARS2 LBH LCA5L LCK LCOR LDHA LDHB LDLRAP1 LENG8 LFNG LGALS3 LGI4 LHB LHFPL2 LLGL2 LMCD1 LPAR1 LPIN1 LRBA LRRC56 LRRC8A LRRC8D LRRC8E LRSAM1 LSM10 LTF LXN LYPLA2 MAGEA12 MAGED1 MANBA MAP1LC3B MAP3K21 MAP3K3 MAP3K6 MAP3K7CL MAP7 MAP9 MAPK1 MAPKAP1 MAPRE1 MARCKSL1 MARVELD2 MAST4 MAT2A MATR3 MAZ MBNL2 MBOAT2 MCF2L MCL1 MCM3AP MDH1 MDM2 MECP2 MEPCE METTL9 MEX3A MFAP3L MFAP4 MFN2 MGST3 MIB1 MIDN MMP17 MMP2 MMS19 MNX1 MOB3C MOCS2 MORF4L2 MORN3 MOV10 MPC2 MPND MPPED1 MPV17 MRAS MRFAP1 MRPL20 MRPL30 MRPS34 MRTO4 MS4A1 MS4A6E MS4A7 MSANTD4 MSH2 MSH3 MSRB2 MT1X MTA1 MTMR3 MXD4 MYC MYCL MYEF2 MYH2 MYL5 MYO9A MYOF MYRF MYSM1 N4BP2 NACA NACC1 NACC2 NALF2 NAMPT NAV2 NBPF1 NCALD NCAPD3 NCDN NCK2 NCOR2 NDUFAF1 NEBL NECAB3 NEFL NEK7 NELFA NELFCD NES NEXN NFAT5 NFKBIZ NFYB NGRN NHSL3 NISCH NKAIN1 NKAIN4 NME4 NMI NMRAL1 NOA1 NOL9 NPIPB3 NR1H2 NR4A1 NR4A2 NRL NT5C NT5DC3 NTHL1 NTMT1 NUBP1 NUCKS1 NUF2 NUMA1 NUP133 NUP93 NXN OCLN OCRL OGFOD1 OGFRL1 OGT OPRK1 OPTN OR2F1 OSMR OTUB2 P2RY2 P4HA2 P4HB PABIR1 PABPC1L PACS1 PAFAH1B1 PAIP2 PALS1 PAN2 PAOX PARG PARP8 PATL1 PATZ1 PCBP1 PCBP2 PCCB PCDH7 PCDHB3 PCGF6 PCMT1 PCNP PCNX1 PCSK4 PCYOX1L PDAP1 PDE3B PDE4D PDIA3 PDIA5 PDLIM3 PDLIM4 PDLIM5 PDXK PDZK1IP1 PEG3 PGAP2 PGAP6 PGLS PHF8 PHYKPL PIEZO1 PIEZO2 PIGM PIGR PIK3CB PILRB PIM2 PIM3 PITPNB PKMYT1 PKP3 PLA1A PLAC9 PLAGL1 PLEKHB2 PLEKHO1 PLIN4 PLP1 PLSCR1 PLVAP PLXDC2 PLXNA3 PM20D2 PMS1 PNKP PNPLA7 PNPLA8 POGK POGZ POLE POU2F2 POU6F2 PPDPF PPFIA4 PPIL1 PPP1R14A PPP1R15A PPP1R1B PPP6C PPTC7 PRAG1 PRDX1 PREP PRIMA1 PRKACG PRKAR1A PRKAR2A PRKCH PRKCI PRKD1 PROP1 PRPF38B PRPSAP1 PRR14 PRRC1 PSIP1 PSMA3 PSMA8 PSMB6 PSMC2 PSMC5 PSMD10 PSMD12 PSMD13 PSME4 PSTPIP1 PTP4A2 PTPN18 PTPRN2 PTPRT PTRHD1 PUF60 PVALB PXYLP1 PYGL PYROXD1 QSOX1 RAB10 RAB11FIP1 RAB17 RAB21 RAB24 RAB3B RAB3D RAB3GAP1 RAB40B RAC3 RACK1 RAF1 RALGAPA2 RAP1A RARG RARRES1 RASD1 RASSF7 RBBP6 RBFOX1 RBM17 RBM27 RBM39 RBMS1 RCC2 RCCD1 RCE1 RCN2 RDH10 REPS2 RERE REV3L RGS1 RGS10 RHBDF1 RHCE RHEB RHOH RHOJ RHOQ RIMKLB RIMS1 RND1 RNF10 RNF14 RNF182 RNF216 RNF44 RNH1 ROR2 RPA1 RPA3 RPL11 RPL13A RPL24 RPL29 RPL30 RPL32 RPL37A RPL6 RPLP0 RPN2 RPRM RPS10 RPS18 RPS21 RPS27L RPS29 RPS4X RPS6KC1 RPS8 RPUSD3 RRP36 RSL1D1 RSU1 RTN4R RTP4 RUSC1 S100A8 S100A9 S1PR2 S1PR3 S1PR4 SACK1H SAE1 SAMD4A SAMD4B SAMD5 SAPCD2 SAT1 SBDS SBSPON SCARA5 SCARB2 SCPEP1 SECTM1 SEL1L SEL1L3 SEPHS2 SERPINE1 SERPINF1 SF1 SFPQ SFXN5 SGCE SGSM2 SH3BP5 SH3YL1 SHBG SHC1 SHE SIL1 SIM2 SIPA1L3 SIRAL2 SKIL SLC10A7 SLC15A4 SLC16A2 SLC17A5 SLC19A1 SLC20A2 SLC25A22 SLC25A28 SLC25A3 SLC25A31 SLC25A33 SLC25A37 SLC25A4 SLC25A40 SLC25A44 SLC25A6 SLC26A4 SLC2A4RG SLC35A3 SLC35E2B SLC35E3 SLC35F1 SLC36A4 SLC39A14 SLC39A6 SLC44A5 SLC4A4 SLF2 SLFN5 SLIT2 SLMAP SMAD3 SMAD7 SMC1A SMCO4 SMIM1 SMIM13 SMO SMOX SMURF2 SMYD3 SNX21 SNX25 SNX3 SOCS3 SOD2 SON SORL1 SOX18 SOX4 SOX7 SPAG5 SPART SPATA17 SPATA24 SPATA2L SPATA7 SPCS2 SPESP1 SPIDR SPIN4 SPINT1 SPNS1 SPRED1 SPRYD3 SPRYD4 SPTB SPTBN2 SQSTM1 SRGAP2 SRPX SRSF10 SRSF6 SS18 SSR2 SSU72 ST14 ST6GALNAC3 STAP2 STAT3 STAT6 STAU2 STEAP2 STEAP3 STIL STK4 STK40 STOM STX5 STX8 STXBP5L SUCLG1 SUGP2 SVIL SYN2 SYNCRIP SYNGR2 TACC2 TAF1 TAF13 TAOK3 TARBP1 TAX1BP3 TBC1D16 TBCD TC2N TCF25 TEAD1 TEK TESK2 TESMIN TFE3 TGFBR2 THAP5 THOC2 THOC5 THSD7B TIA1 TIGD3 TIMM44 TIMP1 TIMP3 TINF2 TLCD1 TLE3 TLN1 TM4SF18 TM7SF2 TM9SF1 TMBIM1 TMC5 TMCC1 TMCC3 TMED3 TMED4 TMEM125 TMEM126A TMEM129 TMEM176A TMEM255A TMEM39A TMEM43 TMEM45A TMEM45B TMEM87B TMSB15A TMX4 TNC TNF TNFRSF14 TNFRSF1A TNFRSF25 TNFRSF4 TNNT1 TNNT3 TNRC6B TNS1 TOB2 TOMM20 TOR1AIP1 TOX TOX4 TP53I11 TP53I13 TPD52 TRAF3IP2 TRAF4 TRAF7 TRIB1 TRIM3 TRIM36 TRIM47 TRIM52 TRIM62 TRIP10 TRMT61B TRNAU1AP TRNP1 TRNT1 TRPM1 TRPM4 TSPAN1 TSPAN13 TSPAN3 TSPAN6 TSPYL4 TSTD2 TTC4 TTK TTLL12 TTN TTYH1 TUBA1A TUBA1B TUBA3C TUBA3E TUBA4A TUBB6 TUSC3 TUT7 TXNDC11 TXNIP TYMS UBAP1 UBD UBE2I UBE2J1 UBR1 UBR5 UCHL1 UFM1 UFSP2 ULK3 UMPS UROD USF3 USP12 USP2 USP25 USP38 UTP18 UTP4 VANGL1 VDAC1 VDAC2 VGLL2 VMA21 VMP1 VPS13A VPS13B VPS37B VSTM2L VTA1 VWA5A VWF WDR1 WDR33 WDR6 WDR90 WEE1 WFDC8 WNT11 WNT6 XRCC6 YDJC YWHAG YWHAH ZBED1 ZBTB25 ZC2HC1A ZC3H12A ZDHHC23 ZFAND3 ZFP28 ZFP36 ZKSCAN1 ZMIZ2 ZMYM2 ZMYM6 ZMYND8 ZNF117 ZNF154 ZNF19 ZNF200 ZNF205 ZNF217 ZNF25 ZNF253 ZNF320 ZNF362 ZNF385A ZNF404 ZNF428 ZNF490 ZNF525 ZNF536 ZNF616 ZNF71 ZNF711 ZNF718 ZNF766 ZNF782 ZNF8 ZNF814 ZNF84 ZNF862 ZNF875 ZNF91

Column: pone.0127702.s002.xls-Singh-Unnamed_1
Genes (679): ABCB1 ABCC8 ABCG2 ABL1 ABLIM3 ACKR3 ACLY ACOX2 ACP2 ACSL3 ACSL4 ACSM3 ACTC1 ACTL6A ADAM10 ADCY3 ADCY7 ADGRL1 ADGRL2 ADH1B ADH1C AFAP1 AGPAT1 AGR2 AHNAK2 AIMP2 AKR1A1 ALDH4A1 ALG8 AMACR AMD1 AMT ANGPT1 ANGPTL2 ANK3 ANKS1A ANXA2 ANXA3 ANXA8 AOX1 AP1S2 APBB1 APOBEC3C APOBEC3G APOC1 ARHGAP1 ARHGEF2 ARHGEF6 ARSB ASAH1 ASPA ASXL3 ATF2 ATG12 ATG5 ATP1A2 ATP1B1 ATP2C1 ATP5F1D ATP8A1 ATRNL1 BASP1 BCAM BCAR3 BCL11A BCL2 BCS1L BDNF BIN1 BLTP2 BMP4 BOLA2B BSCL2 BST1 C4A C7 CACNA1C CADM1 CADPS CALM1 CAMK2G CAND2 CANX CAPZA2 CAV1 CBX7 CCDC69 CCK CCL14 CCL2 CCL20 CCL4L2 CCNF CCP110 CCR6 CCT8 CD200 CDC42BPA CDK19 CDK5R1 CDK7 CDKN1C CDO1 CEACAM8 CELF1 CEP170 CES1 CFH CHD3 CHD5 CHGB CHN2 CHRDL1 CKS1B CLDN3 CLDN8 CLIP2 CLIP3 CLK3 COL13A1 COL16A1 COL17A1 COL4A5 COL4A6 COL6A1 COL6A2 COLGALT2 CREB5 CROT CRY2 CRYBG3 CSF2 CSH2 CTNNAL1 CX3CR1 CXCL13 CYFIP2 CYLD CYP1B1 CYP27A1 CYP3A5 DAP3 DDR2 DDT DENND5A DHCR24 DHRS1 DHRS7 DIAPH1 DIO2 DLGAP1 DMAC2L DNAJB5 DNAJB6 DNAJC22 DNASE1L1 DNMT1 DNPH1 DPH1 DPM2 DPT DPYD DPYSL3 DTNA DYRK2 E2F6 EBNA1BP2 ECM1 ECM2 EDN3 EDNRB EDRF1 EEF1A1 EEF1A2 EEF2 EFEMP2 EFNA5 EFS EIF2B5 EIF4EBP2 ELF3 ELF4 ELMO1 ELN ELOA EMP3 ENC1 ENO2 EPB41L3 EPS8 ERCC1 ERG ESR1 ESS2 ETHE1 ETV5 EXOSC7 EXTL2 F10 FAAH FABP5 FADS1 FAH FAM107A FAM171A1 FARSA FBLN2 FBP1 FBXL2 FCHSD2 FER FEZ1 FGFBP1 FGFR1 FGFR2 FGFR4 FH FKBP9 FLRT2 FMOD FOXJ2 FRRS1L FSCN1 FSTL3 FXYD1 FYN FZD7 G0S2 GADD45G GALNT3 GALT GAS6 GAST GATA3 GATM GBP1 GBP2 GCFC2 GCNT1 GFPT1 GFUS GLRX3 GNG5 GPC1 GPD2 GPM6A GPR161 GPR19 GPRC5B GPX3 GRK5 GSDME GSTM2 GSTM3 GSTM5 GUCY1A1 GYPC H1-0 H1-2 H2AC12 H2AC15 H2AC8 H2AZ2 H2BC11 H2BC12 H2BC14 H2BC21 H2BC5 H3C4 HAAO HACD2 HCLS1 HDC HDGF HEPH HLA-DMB HMGCL HMGN4 HOMER2 HOXB2 HSBP1 HSPA2 HSPA8 ICAM2 ID1 IDH1 IFFO1 IGBP1 IGF1 IGF2 IGSF1 IL10RA IL11RA IL15 IL1B IMP4 IMPDH1 IMPDH2 INPP1 INPP5D INSR IQCK ISG20 ISL1 ISLR ITGA1 ITGA3 ITSN1 JADE2 JAM3 JMJD6 KANK1 KAZN KCNH2 KCNJ15 KCNMB1 KCNS3 KCTD7 KDR KHSRP KIFC3 KLF6 KLK3 KPNA4 KRT6A LAMA2 LAMB1 LARGE1 LARP1 LDB2 LDB3 LDLRAD4 LGALS1 LIMK2 LMO3 LMOD1 LPCAT3 LPIN1 LRRC17 LSAMP LTBP4 LYRM9 MAGI2 MAP1B MAP3K8 MAP4 MAPK3 MAPT MATR3 MAU2 MB MBOAT2 MCCC2 MCF2L MCF2L2 MCM3 MDC1 ME1 MED21 MICAL2 MID1 MIOS MKNK1 MLC1 MLX MME MMP23B MOGS MPST MRPS12 MSX2 MTHFD2 MTMR9 MTX2 MYC MYH11 MYL5 MYL6 MYLK MYO6 MYT1 NAV3 NCALD NCAM1 NDUFA7 NECAB3 NFASC NFATC4 NFIX NID1 NID2 NME1 NME2 NNMT NOC2L NOP16 NOVA1 NPAS2 NPR2 NPY NR3C2 NUAK1 NUCB2 NUDT3 NUP160 NUP210 OGT OLFML1 OLFML2A OPTN OTUD3 PAFAH1B3 PAGE4 PAPOLA PARN PCDH1 PCDH9 PCDHGC4 PDGFRA PDIA4 PDXDC1 PDXK PENK PES1 PEX10 PFKM PGAP1 PHLPP2 PHTF2 PIK3R2 PIK3R3 PITX1 PKD2 PKIG PLA2G2A PLA2G7 PLAAT3 PLAGL1 PLCL1 PLCL2 PLOD2 PLP2 PLPP2 PLPP3 PLS3 PMM2 PMP22 PMPCB POLB POLR2K POSTN PPEF2 PPP1CA PPP2R5D PREPL PRKCB PROS1 PRPF31 PRPF8 PSG11 PSMA5 PSMB7 PSMD8 PTEN PTGDS PTP4A3 PTPRG PWP2 PYCR1 QSOX1 RAB22A RABEP1 RACK1 RALB RAP1GAP RBM34 RBM8A RBMS1 RBP4 RBPMS RCAN2 RECK RGL1 RGN RGS10 RGS16 RGS19 RHOBTB1 RHOQ RIMBP2 RNF14 ROR2 RP1 RPL10A RPL13A RPL17 RPL23A RPL28 RPL37A RPN2 RPS14 RPS15A RPS16 RPS17 RPS18 RPS28 RPS29 RPS3A RPS5 RPS9 RPSA2 RRAGB RRP15 RRS1 RUFY3 RXYLT1 RYK RYR2 S100A4 SACS SAP18 SAXO6 SBSPON SCARB2 SCG5 SCGB1A1 SCML1 SDC3 SEC22B SEC24B SEC61G SEL1L3 SEMA5A SEPHS2 SERPINA3 SERPINA5 SERPINB5 SERPINE2 SGCD SGSM2 SH3GLB1 SH3YL1 SIK3 SIN3B SIPA1L1 SLC10A3 SLC11A2 SLC12A2 SLC13A3 SLC16A5 SLC25A17 SLC26A2 SLC2A5 SLC39A6 SLC43A1 SLC4A4 SLC7A1 SLC9A6 SLIT3 SMAD6 SMARCC1 SNCG SNRPE SNX7 SOX15 SOX4 SOX9 SPART SPEG SPINT2 SPOCK3 SPON1 SPRY2 SPRYD7 SRD5A2 SRM SRPX SRSF8 SSPN ST3GAL1 ST6GAL1 STAC STAT5A STAT5B STIL STT3A STX12 STX2 SYNGR4 SYNPO SYT1 SYT11 TAF9 TASOR TBL1X TCF12 TCF21 TELO2 TERF1 TFCP2 TFE3 TFPI TGFB1I1 TGFB2 TGFB3 TGFBR3 THAP12 THBS4 TIAL1 TKT TLE2 TM4SF1 TMEM158 TMSB15A TNFAIP8 TNFRSF14 TNFSF10 TNNC2 TNP2 TOM1 TOM1L1 TOX3 TP63 TPM2 TRA2B TRAF1 TRAF3IP2 TRAF5 TRAK1 TRANK1 TRIM22 TRIM23 TRIM27 TRIM29 TRO TRPC1 TRPV6 TSPAN6 TSPAN7 TSPAN8 TSR2 TST TTC28 TTLL12 TUBB2A TUBB4B TUSC3 TXN TXNL4A U2SURP UAP1 UBE2I UBE2L3 UCHL1 UCK2 UGDH ULK2 UNC13B USO1 USP12 UTF1 VAMP8 VRK1 VSTM4 VWA5A WBP4 WDR18 WIF1 WSB2 XPOT ZBED4 ZBTB1 ZBTB18 ZCCHC14 ZFP36L1 ZNF175 ZNF217 ZNF423 ZNF593
